Source: Rummagene, which extracts columns of genes from supplementary tables. Genes are given as human symbols even where the study used another organism, and not in the table's order.

Genes (11): F7, F11, MAMLD1, ATP5PF, F2, F10, F5, F8, F12, F9, F3
Column: main.pdf-3-Unnamed_0; main.pdf-5-Unnamed_0; main.pdf-6-Unnamed_0

Paper: PMC8443367
